Paper: PMC7274198
Gene lists read by software from the paper's tables and supplementary files (Rummagene). Names were converted to human gene symbols, whatever the organism studied; row order is not kept.

Column: NIHMS1531197-supplement-1531197_Tab1-5.xlsx-table5_hu_cluster_markers-Unnamed_6
Caption: basic clinical characteristics of the four patients included in this study are presented in **Supplementary Table 5**  Supplementary Table 1. Mouse cell cluster markers - all timepoints. The top 100 gene markers distinguishing each cluster (reference cluster) from the remaining clusters in the mouse scRNAseq dataset. Data were analyzed from all timepoints combined in wild-type mice (n=9 mice). Cluster names are noted at left. p_val = p-value. log_FC = average log2 fold-change. pct.1 = percentage of cells in the reference cluster that express at least 1 transcript of the gene. pct.2 = percentage of cells in all other clusters that express at least 1 transcript of the gene. p_val_adj = Bonferroni-adjusted p-value corrected for comparison with all genes in the dataset.Supplementary Table 2. Mouse cell cluster markers - 8 weeks high-fat diet. The top 100 gene markers distinguishing each cluster (reference cluster) from the remaining clusters in the mouse scRNAseq dataset. Data were analyzed at the 8 week timepoint in wild-type mice (n=3 mice). Cluster names are noted at left. p_val = p-value. log_FC = average log2 fold-change. pct.1 = percentage of cells in the reference cluster that express at least 1 transcript of the gene. pct.2 = percentage of cells in all other clusters that express at least 1 transcript of the gene. p_val_adj = Bonferroni-adjusted p-value corrected for comparison with all genes in the dataset.Supplementary Table 3. Mouse cell cluster markers - 16 weeks high-fat diet. The top 100 gene markers distinguishing each cluster (reference cluster) from the remaining clusters in the mouse scRNAseq dataset. Data were analyzed at the 16 week timeopint in wild-type mice (n=3 mice). Cluster names are noted at left. p_val = p-value. log_FC = average log2 fold-change. pct.1 = percentage of cells in the reference cluster that express at least 1 transcript of the gene. pct.2 = percentage of cells in all other clusters that express at least 1 transcript of the gene. p_val_adj = Bonferroni-adjusted p-value corrected for comparison with all genes in the dataset.Supplementary Table 4. Human cell cluster markers. The top 100 gene markers distinguishing each cluster (reference cluster) from the remaining clusters in the human scRNAseq dataset (n=4 patients). Cluster names are noted at left. p_val = p-value. log_FC = average log2 fold-change. pct.1 = percentage of cells in the reference cluster that express at least 1 transcript of the gene. pct.2 = percentage of cells in all other clusters that express at least 1 transcript of the gene. p_val_adj = Bonferroni-adjusted p-value corrected for comparison with all genes in the dataset.Supplementary Table 5. Clinical characteristics of patients in the study. Basic clinical characteristics of each patient from which samples were obtained for the study. Patient samples (proximal-to-mid right coronary artery) were used for scRNAseq as described in the methods section
Genes (1186): FXYD5, ALDH2, ALOX5, COL9A3, SLC2A1, HLA-DRB5, IGF2, SLC18A2, GNG11, TXNDC11, NTRK2, GPR34, POU2AF1, CCN5, RPL37, TREM2, MMRN1, ALDH1A1, MS4A2, CYP4B1, FTL, CCR10, HLA-DOB, CD6, RAB11A, RHOB, LAP3, IGSF6, ANGPTL4, GPRC5C, CDO1, INMT, CMTM5, KLHL23, AOPEP, RPL13, MRGPRF, ST3GAL4, SERPINE2, IER3, DDIT4, ACTN4, MMP23B, SYTL1, SFRP2, GFPT2, ISG20, CD24, MAST4, S1PR1, ZFP36, KRT8, PPP1R12B, IFI30, COXFA4L3, PTPRS, AREG, ID1, C1QTNF1, NFKBIA, DBN1, RUNX3, SSR4, C1QB, OAZ2, PHLDA2, SFRP1, ARHGAP18, NNMT, GEM, CYP1B1, IGFBP7, LHFPL6, TCOF1, CD79B, CD34, NCOR2, MS4A4A, SAMHD1, RCAN2, OLFM1, MCAM, CD53, PCDH9, MAL, NPC2, EMCN, FCRL5, PAMR1, HSPB1, ADD3, LGMN, CSRP2, RGS2, MAP1B, VCAN, LDOC1, ARHGAP15, KLRC1, EID1, SYVN1, ARL15, PEBP1, PON2, ADAMTS9, CYBA, SCARA5, RNF149, GLUL, TNFSF13B, RPL41, KLF5, SAMSN1, ASS1, ACTC1, SPRY1, IGF1, MS4A1, ARPC3, CES1, PBXIP1, PLLP, SPON2, BIRC3, FMO2, SFRP4, FGFBP2, RGS1, NOSTRIN, GRN, IL2RB, DNAJB9, HERPUD1, KLRB1, AKAP13, PYCR1, MYH11, SSR3, IL33R, SERPINA1, CCN1, VAMP8, FCGR2B, ELK3, COL6A1, TPSAB1, WIPF1, ASPN, CLEC7A, CRELD2, PRELP, GIMAP4, GPM6B, LY86, SLCO2A1, RPS6, CAB39L, MGST2, C1QA, FTH1, GMPPB, ARHGAP30, ETS2, FYN, CTNNBL1, BHLHE40, ACAP1, IGL, COL1A1, RHBDD2, SGCA, HSPB7, RPL18A, SLC40A1, RPS27, PMP2, RPL36A, FBLN5, RPS12, FAM107A, SLA2, LILRB4, LEPROTL1, TMEM88, SPINT2, DUSP2, MXRA8, CRIP1, TNFRSF18, CD36, CYB5A, ILK, TAGLN, UBA2, GIMAP1, CCDC80, LGALS1, RGCC, APMAP, RBMS3, BATF, XBP1, SCCPDH, ITGB4, VWF, INTS6, AP1S2, NUCB2, FBLN2, APOLD1, CD151, PDLIM4, THBD, SELENOW, NCR3, MLPH, G0S2, AKAP12, TM4SF1, C3, FHL1, CDC37, ABCA6, PABPC4, MYL9, P2RX5, RPS23, TNFRSF17, SH3BGRL3, CST7, LY9, CYYR1, PHF20, MARCO, LDHB, CDH5, CNN3, S100A9, MT1X, CRISPLD1, CYB5R3, ADGRL4, KCNAB1, IL32, CD55, PI16, TSC22D3, CRIP2, RCSD1, RPS7, MSR1, CAV1, APOC1, PIK3IP1, PLP1, DLL1, FYB1, F13A1, SCN7A, ATF3, IFNG, CXCL16, RPL32, PTGER2, C1R, TRAT1, MALL, SARAF, CTSC, MDK, VAMP5, TINAGL1, SEC11C, SERPINA5, FAIM2, PLIN2, CMC1, RAMP2, KLF2, TNFRSF11B, RPL39, HES4, PLTP, ITM2A, MGST1, MNDA, CTSF, LYL1, LILRA5, IGFBP5, BTG1, TSC22D1, F3, MFAP5, RPL23A, MPZ, RASSF6, RHOH, CEBPD, FCER1G, PIM1, INHBB, CNN1, RARRES2, ITGA8, HLA-DPB1, CD69, IL10RA, MPZL2, CNP, CALB2, LAPTM5, CPXM2, SPIB, RPSA, TRAF3IP3, FBXO32, TMSB4X, FBXW7, PTP4A3, ZBTB20, SMTN, CHL1, SYAP1, NDRG2, CRIM1, FHL2, GPR171, XCL2, HPGD, FCRLA, DERL3, ITGA7, CAV2, IRF1, SYNPO2, POU2F2, HLA-DMB, VIT, CYGB, FCGR1A, CD27, HBEGF, PSAP, GZMB, LY96, GPSM3, SOX18, MT1E, HEY1, NR2F2, TGM2, PTGDS, PRCP, PMP22, DUSP23, CD38, GZMK, VASN, CD1C, RPL3, ASAH1, STK17A, DSTN, SLPI, ACSL1, ESAM, RPS25, NHERF2, STX3, CSRP1, CADM3, PPP1R15A, FRZB, PLAAT4, GFRA3, HLA-DPA1, CD163, CRBN, H1-0, DPEP1, MMRN2, CXCL14, IGFBP4, NDRG1, SLC14A1, ELF1, IFI6, STK4, NEXN, ARRB2, LEO1, CD96, ANXA3, SERPINF1, MYO1F, C3AR1, APOBEC3G, PDK4, EDIL3, SNRK, CPM, KLRD1, PLAC9, ITGB2, TGFBR2, RAC2, LCN6, EEF1B2, CSTA, SPCS3, UGDH, COL4A2, PLAUR, SPARC, GMFG, ICAM3, TUBB2A, SLC22A3, LUM, ISLR, BICC1, SPP1, ISYNA1, TTYH1, GRAP2, APOD, PRSS23, MARCKS, GATA2, GAS6, HEXIM1, NRP2, BIN2, ARID5B, EFEMP1, BCL2A1, NCAM1, PARM1, BIK, SERPINI1, LMCD1, EHMT1, F10, CD8B, FCGBP, MYH9, SHE, RERGL, AKR1B1, RPS2, CLDN1, ACTG2, CTHRC1, SORBS2, SUN2, VIM, CCL18, GOLIM4, MANF, DNASE1L3, CADM1, LITAF, RPS3, EGFR, PROCR, CKAP4, HLA-B, TIMP1, MFAP4, CTSD, COXFA4, HPGDS, TNXB, MAFB, STMN1, AIF1, JSRP1, TUBA1A, CLEC10A, AKAP1, HSPB6, LTBP2, OAF, SLC17A9, ABCA9, PGF, SOD2, HAS1, CPE, WNT6, CD59, CYRIB, AIF1L, EMP1, PARP8, MT2A, TPSB2, STXBP2, ITGB8, PHGDH, PLEKHA4, GAP43, FSTL1, S100A10, CDH11, COXFA4L2, CREM, CYP26B1, C5AR1, SOX17, SDS, FKBP11, AHR, TMSB10, KRT86, CCL3, RGS16, HLA-A, CLIC1, RPL38, MAP3K7CL, RPL28, RPL18, F2R, TNFSF10, CRTAC1, CCL14, EGR1, CD3E, SELENOK, REM1, PTK2, MT1M, LEPR, TMEM100, CD86, MYLK, RPS4X, SAT1, HCST, PDGFRL, TOB1, EAF2, LAPTM4A, PTN, GNG2, CDH19, MYH10, TSPAN7, RBPMS2, ELN, DIPK2B, LIMD2, MRC1, PPA1, STOM, PPIC, RPS11, PTGER1, CNOT6L, PDLIM1, HEG1, IGLL5, THBS4, KLRF1, CASQ2, INHBA, FXYD1, PCOLCE, LRP1, CAPS, KRT18, TSC22D4, COL3A1, DHRS9, MMP2, NRXN3, LBH, DNAJB4, NBL1, SOX2, ATP6V1F, JAML, VCAM1, MZB1, HSH2D, LGALS2, DPT, SDC2, CTSG, TNFAIP3, MYDGF, VSIG4, TGFB3, CITED2, ABI3BP, GZMA, SRPX, RGS5, AQP1, PLPP5, RPS8, ID2, SLC22A17, GNLY, TNFRSF13C, CRYAB, C11orf96, PECAM1, KANK2, ARL4D, QPRT, PCSK7, CXCL3, CP, SOD3, PLAC8, ART3, FZD2, RAB13, PLPP1, C1QC, CD3G, CD83, RPS27L, CCL4L2, SERPINE1, FABP4, RPL21, MEOX1, CPVL, COX4I2, PODN, CD2, RPS10, ANGPTL7, HLA-DQB1, IFIT3, BEX3, CTSZ, P2RX1, PDIA4, MYOC, CCL8, TSEN54, ANXA1, RPS19, LMOD1, CD37, FCGR2A, PRDM1, SEMA3G, APP, THEMIS2, ADIRF, MTHFD2, SPAG4, SPARCL1, LSP1, TCF4, NOTCH3, ITGBL1, JAM2, COTL1, KCNMB1, MGP, VWA5A, TCEAL4, RASA4, CAPG, PFN2, GPX3, FILIP1L, EVL, HYAL2, RPL11, RPLP2, PIK3R1, S100A12, MSRB3, SELENOM, TPD52, FLT1, PLOD1, QPCT, TYROBP, TXNDC15, PODXL, PDLIM7, ZAP70, SDC1, BLK, SERP1, STK17B, LPL, CCDC3, MAPRE1, OSR2, STEAP4, WFDC1, HLA-E, CD93, BMX, SMOC2, VWA1, RCN3, SEMA3C, MTUS1, ALOX5AP, CD74, PLA2G2A, TBC1D10C, FGF7, CXCL2, IL2RG, SELL, CPA3, RAMP3, AGT, DKK3, CD320, GPC1, ICAM2, GUCY1A1, MGST3, CTNNAL1, MATK, BMP4, LTB, EPAS1, SAMD3, ALDH1B1, SEL1L, KCTD12, OMD, PLD3, REL, FBLIM1, CD3D, SPCS1, ID3, UAP1, SYTL2, TNNC1, CCN2, SGK1, DEGS1, SPCS2, FAM110D, PRF1, ITGA10, HLA-C, TXNIP, RDX, GPNMB, HES1, LTBP4, CD44, LPP, SERPING1, EZR, ANXA2, RHOC, KIT, KLF6, MAOB, C1S, RPLP1, CKLF, THBS2, CLDN5, MYC, RGS10, SH2D2A, RPS15, IGFBP6, CLIC4, CTSL, TUBA4A, TMEM176B, PODNL1, S100A16, MEI1, TIE1, ABCA8, CCL2, STXBP6, DRAM2, HLA-DQA2, MS4A6A, MS4A7, FCN1, FPR1, LGI4, CYBRD1, ZNF503, RPL7, SEL1L3, COL14A1, RPL13A, ADH1B, TNS1, IFIT2, AKAP19, PTPRE, TYMP, C12orf75, EVI2B, SH3BP5, CD7, GSN, VPREB3, IGFBP2, RPS28, KYNU, C1QTNF3, MT3, RPL27, PLCG2, JUN, COL18A1, SNCA, FOLR2, ARHGAP24, CCL3L3, PRDX4, OLFML3, PALLD, GZMM, CFD, L1CAM, IFITM1, FHL5, LYVE1, CXCL12, RPL31, GPR183, OGN, CTNNA1, CADM2, CD82, SMYD3, RASIP1, COX7A1, ITLN1, SLC45A3, FABP5, RPL9, ATF4, CLEC2D, ACTA2, IGFBP3, NUDT4, MT1A, SBSPON, EREG, LYZ, MBOAT7, TMEM176A, PRPH, MRAS, ETV1, PHLDA1, HLA-DQA1, RPS15A, PHACTR1, S100A8, HCFC1R1, CTSS, RPS14, LTBP1, CLIC3, CCR7, EDNRA, NPDC1, PFN1, FKBP1A, TPM2, LMTK1, RPL30, CD248, FCER1A, TUBB2B, ADAMTS4, SLC44A1, RPL35A, ECM1, CFP, HLA-DMA, TMEM255B, NECTIN2, ACKR1, CD247, PTGS1, FCGR3A, TXK, SSPN, GIMAP7, TSPAN8, EPS8, INPP4B, PKIG, FN1, PTX3, SPI1, RARRES1, STAB1, TAC1, ARPC1A, ID4, PPP1R14A, CHST2, COMT, NET1, TNFAIP6, PRIMA1, GNG7, RPS18, GCA, CTSB, PDK1, BGN, ADAM15, SHISA3, CORO1A, FKBP2, HSP90B1, PLVAP, EFNB2, CD48, DCN, ACKR3, TXNDC5, SEMA3B, CXCR4, NRGN, EDN1, EEF1A1, ADAMTS1, CCL21, HACD1, ACTN1, COMP, NOTCH4, ECRG4, EBF2, POSTN, EPHX1, LOXL1, MEOX2, PCOLCE2, IL1R2, WSB1, CATSPER1, DEPP1, GZMH, NGFR, PPP1R12A, LST1, SLCO2B1, CRISPLD2, ST6GALNAC2, CD9, AEBP1, PRNP, HP, TOR3A, GPR65, CLEC14A, COL28A1, HOPX, TGFB1I1, RPS20, RPL34, SOCS3, CD14, ARHGDIB, RPS21, MATN2, PLAT, ZFP36L2, ITGB1, VMO1, LDB2, CD52, LCK, HS3ST1, PIM3, ETS1, FCGRT, NTN4, CD79A, MYL6, ERLEC1, PDE2A, BTK, SMIM5, PPP2R5C, MIA, BST2, GPC3, FOXS1, LCP1, ARSA, GAS7, RNASE1, MARCKSL1, CAVIN2, TTC38, FBN1, S100A4, DES, RHEX, TGFBI, PDLIM3, SPEG, S100B, H1-10, SNCG, RPS29, C1orf162, QSOX1, NOVA1, TMEM233, RNASE6, PNOC, IL7R, SH2D1A, ANGPT2, EFHD1, RPS27A, CD8A, RPL27A, XCL1, TPM1, NR4A1, CCDC85B, PTGIS, CHI3L2, AMD1, RDH10, SLAMF7, COL1A2, ITM2C, NRXN1, GALC, ADGRE5, RBP7, C7, CPQ, AK1, COL6A2, IFI44L, TPPP3, DAAM1, RPL4, BCAM, AKNA, RPS16, ENG, LAT2, CD68, NUPR1, SYTL3, CYTIP, GPX1, CC2D1A, IFI27, PAIP2B, ACOT7, PTPRC, CCL19, IGLL1, BLVRB, APOE, COL8A1, GJA4, RASSF5, ZNF385A, GGT5, SUGCT, HSPG2, CXCL8, GK, SVIL, DUSP5, PALMD, STC1, TCIM, EGFL7, TENT5C, AOC3, CD5, KCNA5, RNF24, B2M, CHPF, CYBB, BANK1, FBLN1, CDC42SE2, AKR1C1, ARID5A, NRN1, SLC25A4, IFITM3, THBS1, PLXDC1, ADH1C, RPL36AL, CCL4, RENBP, HLA-DRB1, HSD11B1, SPOCK2, FLNA, RGS3, LAT, ISG15, CAVIN1, SSTR2, BTG2, SRGN, CCL5, CST3, KANK3, IL1B, TNFRSF13B, DNAAF1, LIPA, ADI1, HTRA3, MECOM, RPL19, ADCYAP1, TC2N, HLA-DRA, RGS13, RPS3A, FXYD3, CTSW, FIBIN, JCHAIN, PTPN7, TIMP3, FGR, PHLDA3, EFEMP2, CAVIN3, FGL2, ANGPTL5, CSF1R, CAT, LTC4S, HMOX1, HDC, AMPD1, SELENOP, UBE2J1, GATM, MYCT1, A2M, MFGE8, NINJ1, PTPRB, RNASET2, GJA5, RPS5, CLU, S100A6, PIM2, CIBAR2, LMO4, PLN, FMOD, CALD1, GAS2L3, SDF2L1, NKG7, PLS3, SRP14, ANXA5, RAMP1, COL21A1, CFH
